Gene lists read by software from the paper's tables and supplementary files (Rummagene). Names were converted to human gene symbols, whatever the organism studied; row order is not kept.

Genes (13): GRHPR FAM76B TOMM5 PAX5 CNTN5 FBXO10 SHB ZCCHC7 DCAF10 FRMPD1 DCC PSMD14 CEP57
Column: mmc17.docx-0-Supplementary_Table_7_Previous_GWAS_catalogue_associations_of_novel_suicidal_behaviour_loci
Caption: genes and nearby variants have previously been associated with a variety of relevant traits (**Supplementary Table 7**)  Supplementary Table 7Novel Suicidal behaviour loci and previous associations in the GWAS catalogue

Genes (25): MTMR2 FBXO10 EIF4A1 ZCCHC7 PAX5 SENP3 CNTN5 FAM76B POLR1E CDKAL1 GNE FRMPD1 GRHPR CEP57 TRMT10B MELK SHB EXOSC3 RNF38 SLC25A51 DCC CLTA ZBTB5 TOMM5 DCAF10
Column: mmc15.docx-0-Supplemental_Table_5_Functions_of_genes_in_novel_suicidality_loci
Caption: Suggested functions of genes within the suicidality-associated loci are presented in **Supplementary Table 5**  Supplementary Table 5Effect of genetic loading for suicidal behaviour on traits of relevance to psychiatric disorders

Paper: PMC6442001
